Source: Rummagene, which extracts columns of genes from supplementary tables. Genes are given as human symbols even where the study used another organism, and not in the table's order.

Genes (229): DNAH5, NOTCH2, NCF2, CLCNKB, SLC2A10, NLRP7, DYNC1H1, HSD17B4, COL12A1, MLYCD, LAMB2, CHAT, WDR35, MYO3A, DYNC2H1, COL4A4, ALDH7A1, TRPM1, ERCC6, COL11A2, TG, NDUFS2, CTC1, PRKAG2, DYM, CC2D2A, EVC, SH3BP2, CNGB1, BIVM-ERCC5, MLH3, DUOX2, LIPA, DHODH, GBE1, NOTCH1, PIEZO2, GLIS2, SLC39A4, PPIG, DNMT1, STRA6, SPG11, OTOF, CLN3, MET, TSEN54, ERCC4, MAN2B1, GGCX, FAM20C, CP, SLC35A2, HR, EIF2AK3, NNT, AGRN, RPGR, ADGRV1, DDC, CSF1R, EPAS1, CETP, TRPM6, MAN1B1, POLH, MTTP, COL5A1, STXBP2, ACE, KCNA5, LRP4, GLI3, CELSR1, KRT6A, PNP, CYP11B2, FAT4, SH3TC2, USH1C, SDHA, EVC2, NPHP4, AGFG1, SMARCAL1, TEK, RPGRIP1, MTRR, COL6A2, ARSL, CDH23, TPO, FZD6, CYP7B1, IGHMBP2, TTR, BLM, MYH3, EPG5, F5, EPHA2, CUBN, DOK7, MATN3, COL6A3, ELN, PLCE1, NEB, RP1, SLC6A5, SLC52A3, ZNF469, GK, CACNA1S, MAPT, UNC13D, ASAH1, ABCC2, VPS13A, PYGL, GJB4, RTEL1, COL17A1, KRT2, COL11A1, HSD17B3, CABIN1, CUL7, TYRP1, SLC29A3, PRX, RPGRIP1L, RBM20, TJP2, FA2H, SEMA6A, KLHL31, ADA2, NPC1L1, FANCI, ADAMTS10, LTBP2, DCLRE1C, ITGB4, GATA2, KRT17, TRAT1, PMS2, SCN10A, D2HGDH, TRIM31, PGM1, CCL21, GPR179, TUB, DSPP, IFT140, MPDZ, ADAMTS18, F12, ATP13A2, FBLN1, OSMR, MFSD8, TMPRSS6, SLC1A2, CDAN1, CACNA1C, IL7R, CEP290, EXO1, MOCS1, IGF1R, PML, GCGR, KRT16, SCN1B, SETBP1, SLC2A2, LDB3, AMACR, WDR62, SIAE, NR3C1, XPC, HEPACAM, SLC34A3, ROR2, WHRN, LRRK2, NOD2, ALG1, PNPLA6, FANCD2, VPS13B, AGL, EYS, PIEZO1, ECEL1, WNK4, AKAP1, GYS2, CPLANE1, LYST, CAMKMT, RBMY1A1, BAG3, TRPV3, TSPAN18, KLHL40, SETX, PCARE, DMD, CRPPA, CARD14, MYH6, PEPD, WDR19, ALK, SLC26A3, LRP6, PC, TCOF1, IL12RB1, MCPH1, IL10RA, ARMC5, PTPRE, PCDH15
Column: srep31321-s2.xls-features-Model
Caption: Supplementary Dataset 1

Genes (298): LMX1B, CPLANE1, CYP17A1, ACTN4, FGG, KCNH2, DACT1, ENPP1, NTRK1, EIF2B5, CRB1, DYNC2H1, NBEAL2, CASP10, AMPD2, GALT, IMPG2, GTPBP3, VARS2, DYNC1H1, DHTKD1, NKX2-5, CTNND2, COMP, TRPV4, RTTN, GDF6, PRODH, GNPTAB, ANO3, TCF4, TPM2, GPR101, PRKAR1A, GALNT12, GRM6, MAK, ALAS2, AP1S3, PAX1, SCN5A, PRKACA, PIK3R2, PAX2, C1GALT1C1, MUSK, ATP7B, PTEN, CACNA1D, ABCC6, IL10RA, F11, PCDH19, EPHB2, GFAP, LAMB3, NPHS2, SETX, FBLN5, SIK1, MSH6, MAN2B1, MET, HARS1, SLC29A3, NR3C1, EFTUD2, ERCC4, KCNJ5, FGFR3, CANT1, ACVRL1, TGFB2, SMARCA4, WWOX, ANK2, CEP120, ELANE, C19orf12, MTUS1, CREBBP, PLCB4, COL7A1, ACTN1, HCFC1, CALM1, FGF23, PCDH15, KRT81, ESR1, KCNJ11, PRCD, NF1, KRT5, PAH, KNL1, PYCR1, WFS1, SGCE, ATL1, GNAS, STXBP1, FERMT1, ALPL, SPAST, AKR1C2, FOXE3, COL11A2, ZMYND10, DNM1, GJB2, ADGRG1, PROKR2, SNRPB, MPL, NUBPL, LDLR, CASR, CLN6, SLC46A1, USH2A, ATP5F1A, SCN2A, IDUA, MEFV, NPHS1, AGRN, SLC45A2, KATNB1, PAX6, TBC1D24, ITGA8, GALNS, RTEL1, TTLL5, ABCC9, FLNA, SCN1A, MYPN, CACNA1B, TMPRSS6, CRLF1, DOK7, TNFRSF1A, CACNA1F, SETBP1, KCTD1, RET, COL4A2, PGM1, RNF213, IGFALS, C3, STK10, CYC1, PKD1, SNRNP200, CHD7, SLCO2A1, AHI1, B3GALT6, CLDN14, TGFBR2, CRB2, TGFBR1, JAK2, BAG3, FGFR2, SEC24D, LMOD3, ITGB6, KCNQ1, CDKN2A, ENG, CYP1B1, NOD2, PSEN1, KDR, RB1, ELOVL4, ERCC8, NBAS, CNGA3, AKT1, HOXB13, RNASEH2A, EML1, TNC, RDH5, INSR, BRAF, PNKP, GJA1, SYNGAP1, TPP1, MLH1, LMNA, CHEK2, BCHE, CC2D2A, RP1, AKT2, FAR1, SERPING1, TTC21B, CDH23, DCTN1, GUCY2D, CHRND, ELAC2, CTRC, POLH, SCN9A, ACTG1, GLI2, ABCC8, KCNE2, CYBB, COL4A5, VHL, CTNNB1, KIT, DDX59, CLN8, BRCA1, MAOA, PIK3CA, PAPSS2, TP53, MCCC2, GAMT, UGT1A1, ABCA4, TRPM4, CDKN3, GCDH, COQ8A, ASPM, PRRT2, MSH2, CEP290, CIZ1, TRPM6, BRIP1, APC, AARS2, RYR1, ACO2, RAD51C, ZNF335, STAT3, COL8A2, PDGFRA, SMARCA2, FBN2, MTHFD1, OPA1, COQ6, GNAQ, INPPL1, FCGR3A, ARMC5, IFT140, HGD, PRLR, TPMT, MYBPC3, FAT4, ARSA, SLC6A8, GRIN2A, MYO5B, BRCA2, SMS, NIPBL, TNXB, PRKN, PRNP, NEK1, ABCB7, ADAMTS13, WDR11, ALK, FGA, MFSD8, POT1, GAA, ABCA12, MATN3, DARS1, TEK, TH, SPECC1L, PDYN, FGFR1, SERPINC1, DNAH11, FGB
Column: srep31321-s4.xls-SwissvarFilteredMix-gene_symbol
Caption: Supplementary Dataset 3

Paper: PMC4985647
